Paper: PMC8351082
Source: Rummagene, which extracts columns of genes from supplementary tables. Genes are given as human symbols even where the study used another organism, and not in the table's order.

Column: 13073_2021_932_MOESM2_ESM.xlsx-Table_S5-Additional_file_2
Caption: and sequencers used to generate the trio/quad ES data are described in Additional file **2**  Additional file 2: Table S3: CAUSES exome sequence data summary. Table S4: Commands and parameters used for the implementation of lobSTR, RepeatSeq, HipSTR, TREDPARSE, ExpansionHunter, STRetch, exSTRa, and GangSTR. Table S5: Summary of repeat loci in catalogs used by short tandem repeat analysis methods. Table S6: Short tandem repeat calls of ExpansionHunter, GangSTR, TREDPARSE, lobSTR, HipSTR, RepeatSeq, STRetch, and exSTRa in the Isaac-aligned European Genome-phenome Archive and simulated genomes. Table S7: Short tandem repeat calls of ExpansionHunter, GangSTR, TREDPARSE, lobSTR, HipSTR, RepeatSeq, STRetch, and exSTRa in the BWA-aligned European Genome-phenome Archive and simulated genomes. Table S8: Known normal alleles characterised by ExpansionHunter, GangSTR, TREDPARSE, lobSTR, HipSTR, and RepeatSeq in the European Genome-phenome Archive and simulated genomes. Table S9: Known FMR1 intermediate and premutation alleles characterised by ExpansionHunter, GangSTR, TREDPARSE, lobSTR, HipSTR, and RepeatSeq in the European Genome-phenome Archive and simulated genomes. Table S10: Full-mutation alleles characterised by ExpansionHunter, GangSTR, and TREDPARSE in the European Genome-phenome Archive and simulated genomes. Table S11: Performance of short tandem repeat callers on simulated and real genomes with FMR1 CGG-repeat expansions in normal, premutation, and full-mutation size ranges. Table S12: Analysis and detection of DMPK, FMR1, and FXN full-mutation alleles using ExpansionHunter version 2 and GangSTR with and without off-target sites. Table S13: ExpansionHunter, STRetch, and exSTRa calls and molecular validation results of the short tandem repeat candidates identified in the CAUSES and IMAGINE genomes and exomes. Table S14: Repeat length distributions of the genotyped AR, ATN1, ATXN1, ATXN2, ATXN3, ATXN7, ATXN8/ATXN8OS, ATXN10, C9orf72, CACNA1A, CBL, CNBP, CSTB, DMPK, FMR1, FMR2, FXN, HTT, JPH3, NOP56, PHOX2B, PPP2R2B, and TBP alleles in the CAUSES and IMAGINE genomes. Table S15: Summary of performance metrics of the best model and individual STR tools in BWA modified analysis. Table S16: Run-time and peak memory requirements of short tandem repeat callers and aligners on a 40x human genome
Genes (35): ZIC2, PABPN1, TCF4, CBL, ATXN2, ATN1, SOX3, LRP12, ATXN10, CNBP, ATXN7, PHOX2B, ARX, RUNX2, ATXN3, JPH3, NOTCH2NLC, FXN, AR, HTT, ATXN8, HOXD13, FMR1, HOXA13, DMPK, XYLT1, NOP56, C9orf72, ATXN1, DIP2B, PPP2R2B, TBP, FOXL2, AFF2, CACNA1A

Column: 13073_2021_932_MOESM2_ESM.xlsx-Table_S13-Unnamed_1; 13073_2021_Article_932.nxml--Gene
Genes (8): AR, ATXN1, HTT, ATXN2, FMR1, DMPK, FXN, ATXN8

Column: 13073_2021_932_MOESM2_ESM.xlsx-Table_S14-Additional_file_2
Genes (22): CBL, NOP56, FMR1, ATXN2, PPP2R2B, ATXN3, ATXN8, C9orf72, CACNA1A, JPH3, FXN, PHOX2B, AFF2, HTT, ATXN10, TBP, DMPK, AR, ATXN1, ATN1, ATXN7, CSTB
